Paper: PMC3566564
Gene lists read by software from the paper's tables and supplementary files (Rummagene). Names were converted to human gene symbols, whatever the organism studied; row order is not kept.

Column: 41586_2012_BFnature11622_MOESM89_ESM.xls-Pig_e67_TJTaadif_In_Biomart-Gene
Caption: Supplementary Table 29This file contains Supplementary Table 29. (XLS 55 kb)
Genes (100): ARSG, SLC30A8, STOX1, SERPINA7, ADRB2, LOX, MLH3, TRPM2, HR, ART4, ADAMTS10, SCN5A, SDC3, SH2B3, HBB, CASP10, SLC24A5, ABCA4, PLCE1, BLMH, GSTO2, OR52N1, TTR, APOE, MYO18B, DNASE1, PRKCH, TMPRSS6, TNFRSF1A, NR3C2, ADAMTS16, PI16, PLAU, CRB1, GCKR, F13B, PKD1, TUBD1, ALPK2, MYO7A, NDUFV2, ROBO1, MKKS, C5, RTF2, TAP2, PPP1R3A, SIAE, ALB, RANBP2, TG, SCN4B, ZNF615, ATRX, CFTR, CTNS, SNCA, EPHX1, PNP, LRRK2, AGT, SCNN1G, F7, HRG, UGT1A1, TPMT, APOA5, ADRB3, SOD2, SPINK5, PTGES2, CEP192, KIAA0319, CALHM1, SCN10A, INSL3, MVK, SLC4A1, MMP9, MYOC, HROB, ITGA2B, MTHFD1, TAP1, SKIC2, ULK4, SERPINA1, ACP2, CCR5, HBA2, GALM, DBT, SMARCA2, FGB, CNTNAP5, NPSR1, ADRB1, CXCR1, NOS3, GH1

Column: 41586_2012_BFnature11622_MOESM88_ESM.xls-Sheet1-Genes
Caption: Supplementary Table 26This file contains Supplementary Table 26. (XLS 58 kb)
Genes (74): UGT2B4, KLHL1, ARHGEF26, NCEH1, SRSF11, ANKRD17, CD109, KLF9, PTEN, ERCC8, JADE3, CEP128, ISX, WAC, AAGAB, NAA15, SHOC2, TNPO3, ARHGEF6, RNF214, GUCY1A2, LRRC8D, ATP11C, CELF1, ANGPT2, CDKN2B, JMJD4, ZNF134, GPBP1, PDZD8, XIRP2, PCDH10, EHBP1, MAP3K20, SEH1L, XIAP, RUNX1T1, TMEM183A, SMAD4, KDM5B, NDUFS4, GPR158, ILRUN, FBXL17, AKT3, SUCO, DMPK, RNF180, SOX6, BTN1A1, CPLX1, SYNJ2, SLITRK3, EPS15L1, AKAP13, BBS9, EPHA5, MDN1, MRPS27, HAPSTR1, PDE3B, NTMT2, NAF1, ZNF638, ALG13, FCHO2, WDR76, NLRP3, C11orf58, CDKN3, RNF17, GLRA2, SLC9A6, CENPC

Column: 41586_2012_BFnature11622_MOESM87_ESM.xls-Sheet1-Gene_symbol
Caption: Supplementary Table 17This file contains Supplementary Table 17. (XLS 70 kb)
Genes (329): SSB, SLC51A, POLI, RAB8B, ITGA3, TENM4, ATG4A, TRMT13, LCA5L, MARK1, LNX1, PGS1, COL6A6, DHX36, ABCB5, COL2A1, ENGASE, MALT1, EVC2, SLCO4C1, OTUD4, PATL1, GPM6A, NOL10, TNRC6C, ENPEP, PLXNC1, CDKN3, HNRNPA2B1, RASGEF1B, CNOT2, STRBP, KCNC1, DNAJC15, GATA3, MKX, ABCA3, TPP2, ACSM4, GRHL1, HM13, NRF1, CAD, PHF20, KNDC1, NFXL1, TCF21, NCAM2, MGAT5, MAP3K13, PGAM5, ABHD6, PRPSAP2, JAM2, SCUBE2, IFT46, DSCAM, GRIN3A, MINDY4, NIT2, VDAC2, PROSER1, BYSL, POGLUT2, NUP93, ALS2CL, CTHRC1, NEDD4L, PCGF1, EIF4A3, DDC, EML1, KLHL17, WNT9B, ABCC1, SDK1, HSP90B1, ENTR1, MNS1, ACAD8, PRDM16, TRUB1, GRN, SEMA5A, DGKZ, ALDH1L1, TGFB2, TYW3, TLNRD1, MPHOSPH6, ITGA1, DCTN4, SMARCD1, FIG4, NOS1, PCDHA3, MYOF, PRKCQ, PLCG2, ILF3, PCDHB6, COPS2, ATP2B2, KRT71, PTP4A1, YWHAE, TBL3, BMPR1B, SMOX, ACSS2, DPY19L1, C1D, NOC3L, CCND3, DBR1, EIF5, RTF1, ROS1, TRPC7, KCNN3, LHCGR, DAGLB, GNL2, WSCD2, MAPK12, SMOC2, SPTB, FCHO2, CKM, FCHSD2, CKAP4, ABCG8, GNAT3, ZMAT4, PPP2R2B, JAK2, ACSBG1, MEF2C, STAT5B, ZBTB7C, AGK, CCT3, CHERP, NELL2, RPN2, CA7, SCN10A, RAD50, RNF43, PLXNA4, SLC71A2, GPBP1L1, FSD1L, GPRASP3, PROM1, CLIP2, SEPHS1, ADAM10, PIAS1, RBM4B, KCNH7, VPS16, SMARCC1, UBR1, GET4, CAMSAP2, CDK8, PNKD, CTDSPL2, FBXO10, HIPK1, ABCC10, OXSR1, GRIK5, USP48, PYGB, RAPGEF3, MCF2L, ARHGAP35, CDC42SE2, HAUS4, ASIC1, SETD2, NFATC1, NOX3, GID8, WWP2, SLC4A5, CORO1A, IFT38, DDX47, ATM, IMPA1, ARK2C, HNRNPAB, DENND6A, CCDC12, APBA1, PAX3, ATP10B, MIX23, ENTREP3, ZNF3, RPS2, FREM2, TLN1, PSAT1, PUS7, NUDT21, PNPO, ME2, XYLT2, DHX34, USP39, MICU2, KDM4C, ETV5, TBC1D30, CDH2, NUP37, RORB, ZNF423, CAPZB, PLOD3, TRA2B, PPFIA4, DUSP6, PIGU, ETNPPL, RAB40C, PSMD5, PPP1CC, PDGFRB, ITGA6, SLC20A2, KIF3C, SGSM2, ZYG11B, MOB3A, B4GALT5, RTCA, HPS1, CYFIP2, NCOR1, LRRC9, RELN, NCEH1, CNOT6L, ODF2, BCAT1, PPP2R5C, RPL37A, SMARCD3, SDHA, NECAP1, DLGAP4, RUNX1T1, SASH1, EXOC6, NUDT12, ACADM, PFKM, PHLDB1, SLC4A3, ETS2, ITGA2B, LRP10, NAA25, CWC25, PPP6R3, DCTN5, LGR6, ABLIM3, LPAR3, PAX8, PCBP3, PTDSS1, SLC11A1, WASHC5, CDKL4, NXPE4, APBA2, EIF2B5, AQR, SLC39A9, TXNDC12, RPL10, CANT1, BACE2, DDX23, MECOM, PIWIL2, FPGS, EIF3G, ADARB1, RUVBL1, PIGN, MAPRE3, CNTN3, LTBP1, LRCH1, LYN, MAPRE2, KRT26, LYST, NTAN1, CA8, IGFBP5, HK3, EPS8L1, RAI14, LRRC39, CDKL3, GTF2B, SUV39H1, CRTAC1, LGMN, RGS7, LDB2, AP3B1, NMD3, P4HA1, TMEM43, PLCL2, TEAD2, PCGF2, STARD13, SLC1A3, CORO6

Column: 41586_2012_BFnature11622_MOESM85_ESM.xls-Feuil1-HUGO_Name
Caption: Supplementary Table 8This file contains Supplementary Table 8. (XLS 463 kb)
Genes (141): CLEC4G, S100A14, CD302, CXCL12, CD33, ACKR3, EPOR, STAT3, CXCL9, IRF2, PYCARD, S100A7, FOXA1, NLRC3, DEFB128, TRIM36, CD93, S100A2, CCL25, CCL8, CLEC12A, KLRF1, RELT, IFNK, DEFB123, S100A16, IL17B, CLEC3A, TRIML1, CCL22, IRF7, TNFRSF25, REG3G, CHODL, IRF1, ACVR1, S100A8, CXCR4, CXCL10, CEACAM19, ART5, CD207, IL24, SCARB2, IFNE, CLEC14A, S100A3, CXCL1, CXCR3, CEACAM4, ACVR1C, IFNA5, CD1D, TRAF6, REG3A, FOXA3, IL18, CSF2RB, IFNA4, CXCL8, TNFRSF11B, MSR1, STAT6, S100A4, IFNA2, TRIM27, CCL4, IFNA17, PPBP, CCR10, TCHHL1, CLEC1A, DEFB134, S100A9, CXCL17, IFNGR1, PRSS12, BMPR1A, TGFB3, FOXH1, DEFB129, RETN, KLRG2, S100Z, CXCR5, NLRP4, NLRP2, ACVRL1, TRAF3, CD72, S100A12, CXCL16, ART1, IL23A, IL10, CXCL14, CCR1, SAA2, IL22RA2, TNFRSF4, IL1A, RETNLB, IL27RA, CD36, IL1B, FOXO4, CXCR6, CLEC18C, IFNW1, IL6, DEFB114, TMPRSS4, SCARB1, TRIM13, FOXA2, IL19, IL11RA, ATRN, TRIM14, IL17D, TRIM35, CXCL5, FCER2, CEACAM16, S100A11, LTBR, LAMP5, CCR9, TRIM44, IL21, TREM1, CCR7, IFNA16, CCL16, SCARA5, IFNL3, IRF5, TNFRSF19, S100A10, CCL5, CLEC3B

Column: 41586_2012_BFnature11622_MOESM90_ESM.xls-SupTable4st_omimbiomart_txt-Gene_name
Caption: Supplementary Table 31This file contains Supplementary Table 31. (XLS 116 kb)
Genes (141): HMGN4, NUTM2B, OR2A2, IGSF5, HSP90AB1, IFT122, ZNF648, MR1, GRAMD1A, NBEA, VPS9D1, PPCS, UBE2B, KATNBL1, ZNF425, OR2T11, EFHB, OR8B3, ZKSCAN2, HLA-A, OR13F1, NANOG, OR10J1, TMED2, CD1B, PBX2, CCDC170, PROK1, TAS2R40, EXOG, ALLC, ZNF502, SLC22A11, FBN2, MRPL51, TEX26, H2AC17, RPS18, RBM45, NAXE, GRAMD2A, DDX43, PWP2, RPS21, LCP2, OR2L2, OR14A16, MID2, DTNB, CASP12, OR4D9, EEA1, NEU3, PPEF2, ZNF772, OR9G1, NCR2, CCDC138, SIAE, OR5AP2, OR5M10, OR4C12, PRLR, RPL12, INPP5F, RBBP8, SETD9, BST1, TRRAP, DNAJB13, ZNF674, GLG1, VIT, USP6NL, FARP1, PPP1R26, OR4P4, ANO9, RPS6KA6, OR1J1, ATAD2, CALM2, ZNF709, GTF3C1, OR52B6, TGFBI, P2RY14, ATP13A5, RAB14, ERICH3, LBP, MYH7B, CASK, TMEM252, OR8J3, RTL4, CEP57, OVCH1, RPSA, TOGARAM1, OFD1, OR8I2, FBP2, OR5AC2, GJA10, TAAR5, ZDHHC16, DGLUCY, RPS13, FAM53B, KCTD1, DBF4, LUC7L3, LAMA3, OR7A10, NEK1, OR1N1, OR2F1, ATG4C, ANKRD55, ASS1, HK1, HNRNPA1, EFCAB14, MKNK2, TAS2R39, OR1I1, OR4B1, CALR, MCM3AP, UBE2G1, DCAF12L2, QRSL1, KATNB1, RPS16, DMBT1, SMC6, CYP2C18, OR2M3, OR52N2, GBP2
